Gene lists read by software from the paper's tables and supplementary files (Rummagene). Names were converted to human gene symbols, whatever the organism studied; row order is not kept.

Genes (20): CD44, FN1, PLXNB2, SLC3A2, SERPINH1, GPC4, THBS1, PTK7, NRP1, CRISPLD2, EPHA2, MRC2, ANXA2, ITGB1, CD109, SGCD, CSPG4, VTN, CCN1, NOTCH2
Column: 1746-6148-9-116.pdf-4-Gene_name; 1746-6148-9-116.nxml--Gene_name
Caption: from each cell line were extracted and visualized by SDS-PAGE and Western blot (Figure **1**)  Subset of mass spectrometry-identified surface proteins of cell linesFN1ANXA2CYR61VTNSERPINH1THBS1CSPG4CD109NRP1GPC4SLC3A2CRISPLD2ITGB1PLXNB2CD44EPHA2PTK7MRC2SGCDNOTCH2

Paper: PMC3684535
